Paper: PMC7455732
Source: Rummagene, which extracts columns of genes from supplementary tables. Genes are given as human symbols even where the study used another organism, and not in the table's order.

Column: 41389_2020_263_MOESM4_ESM.xlsx-Sheet1-Alternate_ID
Caption: SILAC identified 258 proteins whose phosphorylation was significantly reduced due to LIMK2 inhibition (Table **S3**)  Table S3
Genes (257): SDE2, TMPO, PDS5B, MTDH, LSR, YJU2, CTR9, BYSL, G3BP1, GULP1, BRD4, RIPK1, DDHD1, PCNP, ZC3H7B, PELP1, NMD3, RBM15, NOP2, TRIP11, GBF1, CCDC86, RRAS2, NFATC2, PDLIM5, NOP58, WIZ, GATAD2A, CIRSR, KCTD12, KIAA1143, SRRT, ZMYND8, TJP1, RNPS1, SMARCA5, SRPK1, FOXK2, ERF, RIF1, PATL1, PRKAR2A, CEP55, BROX, SNTB2, NKAP, EIF4G2, CCDC9B, HDGF, NES, CHAF1A, PARVA, SYMPK, MYO9B, HDAC4, HNRNPUL2, PRCC, RTN4, EPN1, LMNB1, DNM1L, ABCF1, NSD2, SPINDOC, TXLNA, TMX2, GEMIN5, ESF1, CAMSAP1, AHNAK, POP1, RANBP2, EIF4EBP1, ATF7IP, GAPVD1, RPS6, MEPCE, FIP1L1, ZC3H11A, RBM17, EIF2B5, IRS2, BMS1, RANBP3, RAF1, STT3B, MIDEAS, ZC3H18, REEP3, PYGO2, DIDO1, DDX41, GIT1, TJP2, DNMBP, CWC15, EDC4, AFF4, EHBP1, MCM2, LIMA1, FOSL2, PLEKHG3, DBN1, TP53, EIF4G3, SZRD1, TCOF1, TGOLN2, SCRIB, PRMT3, MKI67, RANBP1, ASAP1, SENP3, HERC2, ACIN1, RTKN, BCL9L, REPS1, PRKD2, SRSF9, NHERF1, EIF2A, NCOR1, DYNC1LI2, SPRY4, GIGYF2, EPS8L2, ANKRD17, FOXK1, NUP214, XRCC1, ESYT2, PML, SNX1, SKP1, LARP7, PGRMC2, LIMCH1, CEP43, LARP1, SRSF1, TACC2, CDC42EP4, ELAC2, BRD2, FCHO2, ST13, KDM2A, PALM2AKAP2, LMO7, MDC1, UFD1, CTTN, ZC3H4, WRNIP1, PPHLN1, PTPN14, TXLNG, RPS6KA4, MINK1, HSF1, DLGAP5, EIF4B, DYNC1LI1, TGFB1I1, GTF2I, MARCKS, RPRD1B, ILKAP, IRF2BPL, KPNA2, LRRFIP1, ATP2B1, CLK3, PHF10, HMGCS1, FMNL1, BAG3, TERF2, SRSF6, NAV3, NIBAN2, MAP1S, RBM39, ZC3H13, EGFR, EIF3G, ECD, SRRM1, DCAF1, SF1, SRRM2, URI1, LPP, WDHD1, TSC2, SMG7, NIBAN1, DCP1A, XPO6, RAD51AP1, TP53BP1, RPTOR, DDX42, RRM2, PCYT1A, RB1, PRKCB, KDM3B, TOMM70, PPP4R3A, SAFB, DENND4C, UBE2J1, EVI5, SRF, CDS2, INTS13, ERCC5, MAP1B, AP3D1, SAMHD1, SCAF11, SKP2, CLIC6, DCAF8, CARHSP1, CLNS1A, RNF20, PTPN12, LRWD1, MPRIP, HMGN1, SVIL, OGFR, CHAMP1, PDLIM4, PGRMC1, WDR62, DNAJB6, PAK2, ASMTL, BAG6, SEC31A, PABIR1, CDC45, CAVIN2, THUMPD1, BACC1, SEC22B, DNMT1, BCLAF3, ZC3H14, WAPL, RETREG3
